Paper: PMC7693014
Gene lists read by software from the paper's tables and supplementary files (Rummagene). Names were converted to human gene symbols, whatever the organism studied; row order is not kept.

Column: cancers-12-03127.nxml--Enzymes
Caption: AKR1C3, while a negligible inhibitory effect was observed for AKR1B10, AKR1A1, AKR1B1, and CBR1 (**Table 1**)  Inhibitory effect of olaparib on anthracycline reductasesAKR1C3AKR1B10AKR1A1AKR1B1CBR1
Genes (5): AKR1A1, AKR1B1, CBR1, AKR1C3, AKR1B10
